Paper: PMC8256863
Gene lists read by software from the paper's tables and supplementary files (Rummagene). Names were converted to human gene symbols, whatever the organism studied; row order is not kept.

Column: supp_gr.267963.120_Supplemental_Table_S10.xlsx-Sheet1-Unnamed_2
Caption: Supplemental Material
Genes (13): EFCAB13, POLN, SLC5A9, FCGR2A, OR8D4, WDR27, CST2, SLC22A1, FUT2, OR10X1, DMKN, FMO2, TMPRSS3

Column: supp_gr.267963.120_Supplemental_Table_S4.xlsx-Table_S4_1_320_targeted_genes-PKDCC
Caption: Supplemental Material
Genes (1299): SPECC1L, TNP2, RBM17, CAPN3, SCN7A, PNMT, PER3, MPHOSPH9, AXDND1, CPXM2, MTMR3, LIMCH1, IFNA5, SWT1, IL33R, IL7R, SEMA3F, SLC22A7, DDIAS, MED17, ALOXE3, STC2, AKAP6, POLH, HROB, PRXL2B, NFKBIA, PCK2, ITGA4, ETV6, INTS6, IL23R, ZNF530, TAGAP, NDUFB7, ADAMTSL2, NFIA, CSHL1, RBMS1, MAEL, TCP1, THRB, ZNF433, PIK3CD, HEATR9, RAB5B, ARHGEF19, XRCC2, CTLA4, IFIH1, TCF7, SLC12A3, CCL2, FMO2, TBCC, IL37, IPCEF1, SLC14A2, KLK11, MYNN, C5orf34, ADAD1, VEPH1, LEKR1, ABRAXAS2, CCDC7, NAGA, ITGA7, TIGD2, FRMD5, GTF2F1, BUD13, MRPL11, SLIT2, UBASH3A, LZTFL1, SCEL, IRGM, CDC23, RBPJ, DAP3, OGFR, KCNG2, IL21, ELMO1, SLC22A16, FANCA, SLC25A11, REG3G, KRT83, TNPO3, RASGRP3, MALT1, SLC2A10, FASTKD5, FEZ1, ABLIM1, FARSA, KLKB1, ABCA7, CD247, APOL1, HMGA2, BLK, SLC28A1, RHOH, SIPA1L3, NEGR1, COL5A3, MALRD1, NBN, ITGB6, KPNA7, SPEN, FLG2, ATP2A1, HUNK, RARB, FASTKD1, ATG16L1, TNFRSF11B, BACH2, NCAM2, THBS1, ZFYVE16, TBKBP1, TMIGD2, PRPF40B, KLF14, SCHIP1, CRB1, CD44, AIRE, SIX2, MYH9, MATN4, ZPR1, OR51L1, SLC15A2, CD58, KIF5A, PDE5A, PLA2G2E, HDC, PSMA6, IL6ST, KCNAB3, AK9, SULT1A1, TMEM129, EXOSC5, ADGRL1, FTMT, ZSCAN32, RGS6, DNAAF5, OR8D4, POMC, OR4A15, SORBS1, TMEM207, C5orf46, SERINC2, MOCS2, INSYN2A, ASTN2, CTSH, ATP4A, GUCY2D, TMEM17, SLC13A2, ORMDL3, LAMB1, MC4R, CCDC141, POLRMT, JAKMIP2, COL2A1, GRHL2, SMURF1, RFPL1, DCD, TRIB1, LRRC39, KATNIP, FLG, HR, QPCT, KRT72, IL13, SLC28A3, ZNF620, HSPA6, CENPC, C1orf174, COL25A1, MRPS22, NAT2, SLC25A36, PREX1, WFS1, GLIS3, CAMK1G, PRDM1, KRTAP15-1, IL12RB2, NR2C1, ADAMTS9, ANKS1A, RAB38, RCSD1, NPAS3, SGF29, SLC27A3, CCDC34, USP2, ACADS, CBR3, GFRA1, DAP, USP31, NRSN1, ELF1, C6orf120, FAM76B, CD69, MORN2, MTNR1B, ARHGEF39, CFHR3, TNIP1, SAE1, NCAPG, PDIA4, OPTN, PKHD1, PGM3, IL17RB, CCDC77, IDE, LAMA4, MACC1, OMA1, CCR1, SRSF4, CDKN2B, TBL3, RASSF7, NOL9, TSHR, ATP13A5, AP3S2, PTH2R, DNAI7, ENTPD6, WDR12, INS, NLRP10, MUC15, PRPF4, TTC19, CD40, MBIP, STEAP2, SPDEF, THRAP3, SOCS6, GPRC5A, RTCB, TRHDE, SLC2A12, INPP5E, ERRFI1, SBF2, CAPSL, ENPP3, C2CD4A, LMAN1L, DISC1, TNFRSF6B, GPC5, EDIL3, FCGR2A, SPMAP2, FRMD4B, TNFSF15, ALKBH3, PVR, MC2R, ZPBP2, WWOX, OR2M5, GNA12, KRT15, BPIFB1, DGCR8, CUBN, IRF5, ANO3, AUH, GIPR, SLC17A5, MYC, DKKL1, KCNB2, ARID2, WAC, TYR, CD80, CAPN2, DEFB129, DHRS12, CALR, OR5J2, AP4E1, GCK, HMGCR, LTBR, RPL5, IL12A, FAXC, LILRB5, HK3, SKA1, ICAM1, SH3RF2, SDHAF4, CTCFL, DCAF4, RPL41, PRM3, SLC30A7, CAV2, RPS6KB1, DLL1, CD86, SLC11A1, SH3GL2, NUTM1, ATP8B1, KRTAP13-4, CLHC1, MTSS1, EPCAM, SLC22A4, FSIP1, SH2B1, ETS1, DDAH1, SNTG1, ADAMTS18, RMP64, OR4L1, DNAH5, SUSD1, HCLS1, KIF1B, RFK, OPN3, ATP10A, EFCAB13, BLTP3B, PDHX, C9orf72, CDK4, IL3, TGFB1I1, HHEX, RBM28, CBLB, TIMP4, JARID2, ZNF551, BATF, PTER, PGM1, OTOF, OR5C1, LYPD5, TNFSF4, IL17REL, CACNA1D, TARBP1, GJA5, CSF2RB, NME6, MLC1, ITGA2B, AP3B1, MBD4, OR10X1, TOR1A, SULF2, TCF7L2, SLC25A21, NAA25, SPATA2, PRKCQ, CDKN2A, PTRHD1, NUP210, TMPRSS11F, CDC25C, PRPF3, FAM241A, AIFM3, FANCM, DLD, CETP, ZNF365, CD28, GRB14, PODXL2, ELOB, PCBP3, SPG11, PPARG, FAM120B, PKP1, SLC9A8, ENTPD5, CAMK1D, TADA1, HYOU1, IFI27L1, PTPRD, INHBB, UPK3A, RAI14, NDFIP2, ANK2, CD19, LCE3D, CD27, TNS4, SEMA6A, TMTC4, HORMAD2, ROR1, SCUBE1, POPDC3, PSMB1, CNTN4, MRGPRX1, SCNN1G, CCR4, NAXD, ANO6, CLK2, CDC14A, BCL11A, RFTN1, CCDC69, FASTKD2, CD226, MOB3B, FUT2, DDX11, CFH, BCAS1, CHPF2, COG6, PPBP, KIFAP3, KCTD18, ZFAND6, KERA, SYT14, TNFRSF1A, SPACA3, KIF21B, SOD1, LGR5, CCR6, ZNF286A, DLK1, POLD1, TNN, GDPD3, LPIN3, TNFSF14, CNNM3, NPR2, ATG5, PTPRU, TRIM54, EFEMP1, C1QTNF6, TDRD1, ADGRB3, HSPA13, LHFPL3, LZIC, PSG9, ZNF652, PCK1, SDC4, C10orf67, IRF4, ACSM1, SPATA12, LAT, PTGER4, CEP68, PFKL, TRIM2, RNASE2, KANSL1L, EXOG, TMEM255B, MUC1, EPS8L1, ACSM2B, B4GALNT3, SCAMP3, SLC68A1, ITPKC, BBS2, CACNA1S, CLSTN3, IL2RA, RERE, TTC3, PLEK, CDK6, MMEL1, KRTAP19-7, CMC1, ANXA11, LBH, SORT1, IL18RAP, ADCY4, ICOSLG, CCDC110, ZNF746, FBXO47, CNTNAP2, RPS11, DNPH1, SYN2, USP12, POLA2, CLEC14A, APIP, NOX3, ACTRT3, SFRP4, TRIM50, NLRX1, RNF114, RIN3, KLK2, PTGER3, GZMK, SYTL2, ZFP36L1, ARG1, OR9G4, FBXO36, SPRED2, EOMES, RPAP2, MCEE, PLCL1, NOX4, SLC26A3, SERPINB8, MANBA, ASB14, GPR31, NMUR2, INO80, ANGEL1, SPICE1, SASH1, PAPSS2, TPPP, RNLS, RAB11FIP5, RDH14, ZFP36L2, TACC2, TTYH3, PKD1, PSMD9, SULT1C3, CCAR2, ADAMTS3, SLC30A8, LLGL2, ITLN1, PHC1, FCRL3, CST2, VPS13B, LYPLAL1, USH1C, WDFY4, CHCHD6, TRIM16, RASSF6, MYB, MAPK1, CDADC1, TBATA, LPP, DAB2, PCSK9, EPB41L5, TFAP2B, SLC6A15, SPRY2, SP140, LIPG, INPPL1, SVIL, PUS10, SH3TC2, AARS2, COPS9, TSPAN8, SOX8, IFNLR1, CETN1, DMXL2, TLCD3B, IRF8, CEBPA, ACP5, CFHR5, CYP2C9, ESYT1, NEFH, IMPG1, PCDH1, PTPRN2, APH1B, IL22, CLEC16A, PCDH9, TXNDC12, CCL21, OR52A5, IHO1, ADCK1, CELA3B, ABCG2, CYP4F2, VIT, UNC13A, LIPC, CHRNA9, ERAP1, DEMA1, CDC37L1, PIP4K2C, EFNA4, IL2RB, RRBP1, PTPN23, FBXL19, YDJC, MACIR, SOX5, ZNF467, PTPN11, SNAP29, YWHAG, PAX5, NPS, ASAP1, DOCK8, ARAP1, GALC, INTS8, ALDH1B1, SUOX, CA4, CFAP61, FADS1, SCFD2, BMP10, REP15, OR5D13, CCR3, F13A1, MAMDC4, NOTCH2, B4GALT6, TCERG1L, LRGUK, VAV2, KCNK12, TAB1, SEC16A, UQCRH, DPP6, CEACAM8, CRISP1, ZNF816, ITGAM, RNF186, ART4, SULT1A2, METTL1, TNFRSF1B, GSDMB, EPHB3, AKAP8, SLC15A4, MRO, SH2D6, GPR171, NTNG2, GLRX5, OLIG3, CSMD1, PIM3, UBAC2, SPATA6, SPMIP4, CIBAR2, CELSR2, PANX1, DQX1, SUN3, PRDM16, ICOS, MPV17L2, ANXA7, ASAH1, SLC22A9, KRT20, C2CD2L, SLC4A1, SLC7A10, LRRC18, CDS2, EXOC3, FGA, TRAPPC9, BLTP1, DNMT3A, BRAT1, TBC1D14, OTOA, CDCA3, PDZRN4, UIMC1, TMPRSS3, TRAM1, TRAFD1, GABRB3, SLC2A4RG, ITGAV, CYLD, SMTNL2, CLEC4F, ZNF549, HNF1A, LCE3A, TRAF1, SMOC2, TBCE, CUL2, HSPA2, CCL7, HSD17B7, UTS2, SQOR, ATP5PB, CHD1L, GHR, TSC22D4, MERTK, PCNX2, GLIS1, LATS1, MTNR1A, EPS8L3, RIOX2, WDSUB1, RTL1, FBXO39, RGS2, TH, SHCBP1, AFF3, ASAP2, TEAD4, NRIP1, LEO1, HSP90B1, IGF2BP2, SCG3, KIF3B, PRODH, ANK1, IL12B, CENPO, NRXN3, TOM1L1, EVI5, CARD14, SEMA6D, DYNLT2, HMG20A, CDC123, TPGS2, GSTM4, TRAM1L1, XYLT1, IL17RC, ADAMTS2, ABCB11, ADCY3, SYNC, PHF10, CXCR1, IL19, RSPO3, FCGR2B, CUEDC1, ANXA6, R3HDM2, AIFM2, NDUFS4, TNFSF11, LMNTD2, TACR3, RMI2, ZNF33B, ARHGEF3, MRPS21, KIF3A, UBE2E3, VRK2, SNAPC4, SPACA7, TP53INP1, TMEM141, MRPL2, ACHE, FMO4, BCL6, RERGL, GPR65, IL1R2, PTPN2, EXTL2, COASY, WNT8B, ZSCAN29, IKZF1, APEH, HIC2, PHKB, GALNT18, ZBTB46, RIOK2, GPR35, ACVRL1, MMADHC, SERINC3, SESN3, CNOT1, EMSY, RGS1, NT5C1A, ABO, LRRK2, LARP1, GZMB, CCDC171, PLEKHA5, USP45, PCDHA6, UBE2L3, SLCO1B1, KIF11, TTC7A, CTDP1, POLN, OR10R2, RNF168, PPIG, STAT3, OR4K2, ERAP2, TMEFF2, TRMT61B, ZGPAT, OR2G3, SIRT5, TYK2, CAPN7, CDH1, JAZF1, SLC5A9, FTO, ING1, FBXL4, TMEM74B, SEZ6L, BMPER, PPP1R27, EFR3B, TNFAIP3, SLC9A4, MRPS11, RRP1B, TPRG1, MRPL41, RASIP1, FHIP2A, CMTR2, B3GNT2, CIMAP1C, CEP97, RTN4, OR14A16, IL10, CXCR4, OLFM4, GGT5, PDZD7, CFHR1, LCE2B, CBLN2, PTTG1, TSEN54, SELL, MUC19, NOS2, SLC22A5, CR2, CD1D, SRR, BDNF, ICAM4, KANSL1, VWF, NPAP1, KAZALD1, NPC1, PTK2, HTRA4, ICAM3, SLC22A1, FRMPD2, NTAN1, CLSTN1, THADA, OSM, NCF2, ATXN2, GJB2, AMIGO3, AFTPH, NEO1, BSN, OR5A2, ZFP64, E2F7, GCNT3, CXCR5, MAP3K7, TEX10, RAET1L, CFHR4, PLCH2, CRTAC1, TNFRSF9, AAMP, WDR27, HS3ST2, NFKBIZ, PSMG1, BPI, TRIAP1, MYOM2, TACC3, FABP2, MST1, DNER, SUSD3, CSNK1G3, ZNF528, PRDX5, PTPRK, SLC23A2, PASK, KCNS3, IQCC, DMKN, CARD9, ITPR2, JAK2, IFNG, FOSL2, RHCG, RASGRP1, RTEL1, SERHL2, UPK1B, PAX7, LSP1, CDK2, NLRP12, TNFRSF14, PAMR1, KCNQ1, PUM3, GRM5, LPIN2, PARK7, PRF1, UGT1A7, CEP72, PHTF1, HNF1B, PSRC1, HOXA9, MBP, LMAN1, RTN2, ST18, ITGAX, AHCYL2, OTUD3, RHOB, C1GALT1, SIX3, PNPLA3, FAT1, MELTF, CEP164, CARD10, LTBP1, LPAR3, VAMP3, TMCO4, IFNK, INAVA, FYCO1, IKZF4, CD6, AHI1, ACP6, CPSF1, SLC1A7, ADAM7, EIF4G1, ADAM30, ITGAD, LAMC2, CFTR, SATB2, PEX5L, PTGFR, FHDC1, PRC1, OR5AN1, IL26, SLC5A11, TMEM145, IL22RA2, HNF4A, IL23A, ERBB3, DNAJC27, SYK, STX17, REL, CFAP107, CNTN5, ZNF518B, LMO7, HECTD4, IFI16, IFT122, SLC5A6, SETX, ADPRHL1, PRKACG, DDR2, ZFAND4, NDFIP1, ZIC1, GALNT5, MAP4K3, SPACA1, ZMIZ1, MLLT3, LRRC32, LDLR, FAM151A, ZFHX3, CYP24A1, RIF1, HNRNPH3, MEIG1, NRDC, STAT4, PADI4, FAM209B, CIITA, TSSK4, ZBED2, NOD2, WDR7, MYH7, LRP6, LRATD2, TBP, BRINP3, OR3A1, MAF, CLN3, SEMG1, MKI67, TIRAP, FCGBP, FASLG, STMN3, SOX6, RPS26, CCDC81, PLA2G4F, OASL, SPATA22, RAB23, TRAF3IP2, EPB41, CASP2, KRT28, SALL3, ALK, XCR1, IRS1, LIMK2, UFD1, JRKL, ENTR1, STX5, IKZF3, PIGG, ALG1, CYP27B1, PDXDC1, NELL1, CDC5L, LRP11, TMC2, NDRG2, KMO, ZSCAN21, INO80D, FMNL1, UBA7, IL27, MSRB3, PCDHA9, PLSCR4, ZFP90, ODF4, TAPBPL, SGCD, ETAA1, GPC2, COBL, MEPE, RPS12, ATAD3A, SMAD3, STAT2, ISOC2, DTNBP1, NLRP11, SLC39A11, SEH1L, NAALADL2, PRSS53, DDX6, CETN3, MSH6, POGLUT1, ZNF146, MSRA, KCNJ11, SLC6A18, KCNH7, GGA3, ST6GAL1, ACOXL, PADI3, AMIGO2, ENTREP3, ANKRD55, KLHDC8B, DDX49, DENND1B, IRF1, GEN1, HSPG2, PLEKHA6, FBN2, PLB1, LGALS14, C19orf33, OLFML2A, STK36, PECR, HTRA1, CD4, CHAF1A, CLIC6, ARID3C, CNTNAP3, ZNF248, TCF20, GMPPB, DHX34, ANTXR2, LPL, COL27A1, NEBL, ANKRD45, GALNT8, PSME4, CX3CL1, CDH5, PLS1, CXCR2, CELF4, MRPL27, SNAI1, CCR9, PREX2, ESRRA, CENPW, IL36R, NCAPD2, CPEB4, ADAM2, IL18R1, ZPLD1, VPS26A, RNF139, VTCN1, ZFYVE1, PXK, LIF, CIT, LIPE, SH2B3, POU2AF2, DNAAF19, HAPLN1, PCDHGC4, TNFSF18, KCNK5, VHLL, ULBP3, ATM, OVOL1, KNDC1, RUNX3, KCNU1, TOR3A, GCKR, NPNT, HAAO, CASQ2, SLC45A2, GSS, BMS1, FOXK2, THUMPD3, NFKB1, KCNMA1, NT5E, HDAC4, RHO, OR56A4, NUPR1, ENKUR, SLC10A2, SORCS1, PITPNB, BANK1, GRB10, TP53TG5, ZNF319, KRTAP10-10, TSC1, MICAL2, SLC18B1
